Gene lists read by software from the paper's tables and supplementary files (Rummagene). Names were converted to human gene symbols, whatever the organism studied; row order is not kept.

Genes (12): CCL2, CCL5, CSF1, CSF1R, CXCL1, CXCL10, GAPDH, IL4, IL6, TGFB1, TSLP, VEGFA
Column: research.0450.f1.docx-0-Genes

Paper: PMC11334716
